Paper: PMC11048976
Source: Rummagene, which extracts columns of genes from supplementary tables. Genes are given as human symbols even where the study used another organism, and not in the table's order.

Column: cimb-46-00201.nxml-Table_2-Gene
Genes (11): ASPM CC2D2A COL1A1 DHCR7 EXT1 EXT2 GALC HRAS PEX1 PTPN11 SIX3
